Paper: PMC8236849
Gene lists read by software from the paper's tables and supplementary files (Rummagene). Names were converted to human gene symbols, whatever the organism studied; row order is not kept.

Column: fgene-12-675587.nxml--Gene_symbol
Caption: positively associated with target genes, and three regulons are negatively associated with target genes. **Table 3**  List of seven regulons identified from GSEA-2T among which five significant regulons were identified with FDR < 1.3e-4CTCFRESTSP3SRFXBP1TCF4FOXP2
Genes (19): TMEM129 EPN3 H6PD SLC45A1 OR2AG1 OR5D16 ZIK1 CHIA ZBTB5 APOBEC3G SLC46A3 PTOV1 ARHGAP19 PDE4D GRIN3B FLT1 POU6F1 PIGC PDLIM7

Column: fgene-12-675587.nxml--Regulon
Genes (7): FOXP2 TCF4 SP3 XBP1 CTCF SRF REST
